Gene lists read by software from the paper's tables and supplementary files (Rummagene). Names were converted to human gene symbols, whatever the organism studied; row order is not kept.

Genes (17): CUL7, DST, HERC1, KALRN, KCTD20, LAMA2, MACF1, MN1, NEB, NR4A3, OBSCN, RPS6KA3, TAF2, TNXB, TPM2, VEZF1, ZBTB44
Column: JCSM-16-e13836-s008.docx-2-Gene

Paper: PMC12138275
